Paper: PMC9043521
Source: Rummagene, which extracts columns of genes from supplementary tables. Genes are given as human symbols even where the study used another organism, and not in the table's order.

Column: fcvm-09-829484.nxml--Gene_Name
Caption: agent in output DB09292 and DB00177 from DrugBank5.0. We identified 6 DPTs of SV (**Table 1**)  Direct protein targets of sacubitril/valsartan in DrugBankAGTR1CYP2C9ABCC2SLCO1B3SLCO1B1MME
Genes (6): ABCC2, AGTR1, CYP2C9, MME, SLCO1B1, SLCO1B3
